Gene lists read by software from the paper's tables and supplementary files (Rummagene). Names were converted to human gene symbols, whatever the organism studied; row order is not kept.

Genes (58): C5, COMT, PRPF8, NCF2, CYBA, CTSD, ANXA1, HSP90B1, BLZF1, HSP90AB1, RER1, ITGB1, MAPK1, RPL3, SMPD2, TNFRSF1A, DECR1, CAT, LMAN1, PIK3R1, TLR4, PNP, NPTN, PRKCA, TICAM1, CARD9, ACLY, CEACAM5, EEA1, PPIG, TFRC, CD209, DPP4, LTA4H, GPSM1, ETFA, LACTB, PARP9, ABCB1, CDC37, NCAM1, HMGCR, IL13RA1, CYP51A1, SQLE, SFTPD, LRBA, RABAC1, ARF1, ITGA5, PLAT, NUDC, CTSL, FBN1, STAT1, TLR6, NFKB1, NEU1
Column: 248_2021_1913_MOESM1_ESM.xlsx-Sheet1-Unnamed_1
Caption: 1 and 2, respectively. Figure 3 indicates about HPI with known aspergillosis targets. Table **S1**  Supplementary file1 Host-pathogen interactions with aspergillosistargets found in both interaction maps. (XLSX 61.3 KB)

Genes (152): CCR5, NFKB2, TFRC, CCR1, CCR3, CCL4, FBXO15, CRHR1, SRSF7, CFTR, LMAN1, CSF1, CYBA, GPT, NCF2, SOD1, CXCR2, GPSM1, PIK3R1, TG, S100A9, CYP51A1, MARCHF2, DPP4, IL3, S100B, CREB1, ETFA, SOD2, CXCL8, PRPF8, MX1, IL1A, MYD88, ARNT2, SERPINA1, CASP3, CTSL, TLR10, RABAC1, IL4R, HLA-DQB1, TNFRSF1A, LTF, CCL17, CDC37, BCL2, CCL5, HMGCR, PLAT, ITGB1, TXN, HDAC6, UNC13D, STAT3, CXCL10, RNASE3, EEA1, NCF4, ADA, ELN, NOS2, EPAS1, PLG, TLR9, IFNG, STAT1, TNFRSF1B, NCF1, VTN, SLC27A5, C4A, TLR2, BLZF1, CCR8, CABIN1, CXCR4, DYRK3, YAP1, EPRS1, ZNF77, NPTN, ITGA5, NEU1, PNP, SPTA1, F8, ANXA1, MBD2, SYK, CRP, SPI1, CCR6, CCR4, CCL22, CTSD, CDKN1A, MAPK1, LTA4H, TICAM1, PPP3CA, ADIPOQ, CYP2C19, CYBB, HLA-DRB1, TLR4, NUDC, LAMP1, HSP90AA1, IL2RG, MGMT, CYP3A4, CYP2C9, UCP2, APCS, MUC1, CARD9, CXCR1, HSP90B1, PPIG, C3, CCL2, TRIM21, FBN1, MAPK3, APOH, LTA, CXCR3, MAPK14, CXCL2, LYST, TLR7, ACLY, NFKB1, TLR1, TNF, AGER, NOD2, CCL3, SQLE, CRHR2, NOD1, RGS4, HSP90AB1, TLR6, KAT2A, FYN, HBB, CAT, RPL3, ARF1, PRKCA
Column: 248_2021_1913_MOESM1_ESM.xlsx-Sheet1-Unnamed_4

Paper: PMC8568490
